Paper: PMC9693140
Gene lists read by software from the paper's tables and supplementary files (Rummagene). Names were converted to human gene symbols, whatever the organism studied; row order is not kept.

Column: ijms-23-14227.nxml--Genomic_Finding
Caption: synovial sarcoma presenting the SS18-SSX2 fusion and to an IMFT presenting the CARS-ALK fusion (**Table 2**)  Fusions and rearrangements identified by FoundationOne® Heme testingSSALKEWSR1MPNSTTP53MSH6FANCAMEN1
Genes (12): ALK BRIP1 CDK4 ERBB2 FANCL KIT KRAS MEN1 MYC PDGFRA PIK3CA PTEN
